Gene lists read by software from the paper's tables and supplementary files (Rummagene). Names were converted to human gene symbols, whatever the organism studied; row order is not kept.

Genes (312): RIGI NEXN DNAJC1 MAP4 BAG3 YTHDF3 MOV10 STAT1 HNRNPUL1 MAPRE1 PSMD2 NUFIP2 TPM1 RANBP1 EIF3A SRSF4 YES1 FBL DKC1 DST PCBP2 RNH1 ETF1 CELF1 EIF2AK2 KPNA2 DNAJC8 VCP CCT6A HMGB3 SRSF1 SRP9 ANP32E SMC4 CBX1 MCM7 QKI EWSR1 HMGA1 KIF5B PRRC2C CFL1 HSPA4 PRKRA EIF3F EIF4G2 ATP5F1A HSPB1 APEX1 VASP RACK1 DPYSL3 LEMD3 DDX6 FLNB PAK4 HNRNPAB STIP1 STAU2 EIF2A KANK2 CORO1B RGPD3 SNRPF SORBS3 TRAF2 CSE1L EIF3H ZNF638 PRRC2A SPATS2L DCTN1 STAU1 DDX1 RPS6KA3 TCP1 NONO HSPA9 SRP14 MFAP1 ALDH18A1 RPS3 G3BP2 RSL1D1 DDX19A NUP98 PPP1R18 ACTBL2 DERA PTBP3 IGF2BP3 IGF2BP1 PDLIM4 KIF23 AGO2 CBFB EIF3E CNOT12 RTCB IPO8 PFDN4 U2AF1 KLC1 DAZAP1 SQSTM1 FUBP3 S100A9 HNRNPH2 LBR USP5 YBX1 XRN1 KPNA1 CHCHD3 LARP4 EIF2S2 PELO PHB2 TNPO1 MBNL1 AGO1 UBL4A MTOR CDC5L LSM14A EIF3G PRDX6 ACTR1A DSP TUBA4A SERBP1 LARP1 G3BP1 SFPQ DDX3X NUDC SRSF3 KHSRP SNTB2 CARHSP1 PYCR1 CCDC9B TOMM34 PURA RHOA CSDE1 TXN OPTN MSH6 SEC24C NOP58 GNB2 GFPT1 RPS3A RCC2 ELAVL1 LSM3 DHX30 HNRNPD MAPK8 SUN1 PDLIM1 PA2G4 STRAP LMNA UPF1 FSCN1 RAD21 RBBP4 CALML5 HSPD1 METAP1 PGAM5 ARPC1B TUBB3 FNDC3B TPM2 CNN3 HNRNPA2B1 TRIP6 KHDRBS1 SMU1 EIF3L PHLDB2 RFC3 PPP2R1A PURB CCT3 HNRNPA3 MKI67 RACGAP1 SFN MCM4 CCAR1 CHP1 CAPRIN1 PFN1 PARP1 PUM1 MCM5 CTNND1 YWHAB PARP14 TPT1 ATAD3A USP10 CTNNA2 CAP1 CLIC4 CPSF7 POLR2B PALLD RPS19 DDX21 FAM120A YWHAH CDK1 SPAG5 NTMT1 EIF3D PCNA EIF3J UBAP2L DSTN CIT GSPT1 CAPZA2 MARS1 TMOD3 PUM2 EIF4E RTRAF KPNA6 HNRNPK KPNB1 DPYSL2 CDC73 RCC1 EIF4G1 ZC3HAV1 IGF2BP2 PPME1 EIF4A1 ROCK1 DDX47 YBX3 LSM14B EIF3K SRI CHORDC1 TUFM EIF3I SRRT YTHDF1 HSP90AA1 ITGB1 MYO6 EIF3M PDS5B PDCD6IP EDC4 RFC4 DDX50 IPO7 FXR1 EIF3B SMARCA1 PTGES3 ATP2C1 EIF4H ZC3H7A LUZP1 TUBB8 DYNLL2 BANF1 PTK2 PRDX1 PFN2 RAB1A CNOT1 PAWR MAGOHB EIF4B TAF15 FHL1 MTHFD1 YARS1 NXF1 CDK2 NSUN2 ANXA1 SUGP2 DCD PRMT5 PDLIM5 ANXA6 PKP1 MACF1 PRMT1 YWHAQ DYNC1H1 IK CPSF6 TCEA1 TUBA1C YARS2 NUP205 TSLIG3A SND1 CSTF1 ANXA7 UBA1
Column: 8864513.f1.docx-1-Gene_name

Paper: PMC10834097
